Paper: PMC12412246
Source: Rummagene, which extracts columns of genes from supplementary tables. Genes are given as human symbols even where the study used another organism, and not in the table's order.

Column: 13059_2025_3753_MOESM3_ESM.xlsx-hASC_G4_promoters-Unnamed_4
Genes (1507): AAGAB, AAMDC, AAMP, ABCB8, ABCF3, ABHD17B, ABHD2, ABI1, ABL1, ACAA1, ACBD5, ACER2, ACIN1, ACKR2, ACO2, ACOT13, ACTL6A, ACTMAP, ACTR1A, ACTR3, ADAM9, ADAT2, ADGRF3, ADGRV1, ADK, ADSS2, AEBP1, AFF4, AFG3L2, AFMID, AFTPH, AGFG2, AHCTF1, AHSA1, AIDA, AIFM1, AIMP1, AIRIM, AK9, AKAP11, AKIRIN2, AKT1S1, AKTIP, ALAD, ALDH3A2, ALDH6A1, ALG10, ALG10B, ALG11, ALG2, ALKBH6, ALKBH7, ALS2, AMD1, AMER1, AMN1, ANAPC15, ANAPC5, ANGPTL5, ANKAR, ANKHD1, ANKHD1-EIF4EBP3, ANKRD11, ANKRD16, ANKRD23, ANKRD39, AP2A1, AP3M1, AP3M2, AP4B1, APBB3, APLF, APOO, ARAP1, ARB2A, ARF4, ARFIP1, ARGLU1, ARHGAP19, ARHGAP24, ARHGAP5, ARID4A, ARID4B, ARIH1, ARK2N, ARL13B, ARL15, ARL6IP1, ARL6IP6, ARMH1, ARMH4, ARNT, ARPC5, ARRB2, ARRDC4, ASAH1, ASB7, ATAD2, ATF2, ATF7, ATF7-NPFF, ATG2A, ATG3, ATM, ATOX1, ATP5F1B, ATP5MC1, ATP5PB, ATP5PF, ATP6V1D, ATP7B, ATPSCKMT, ATR, AZI2, B9D1, B9D2, BARD1, BAZ1B, BBIP1, BBS12, BCAS3, BCKDHA, BCKDHB, BCL10, BCLAF1, BET1, BKGD, BLM, BLOC1S3, BLVRB, BLZF1, BMAL1, BNIP2, BORA, BORCS6, BPGM, BRCA1, BRCA2, BRD8, BROX, BRPF1, BTBD19, BTD, BTG1, BTRC, BUB3, BZW1, C10orf143, C10orf88, C11orf58, C11orf71, C12orf60, C14orf119, C16orf46, C17orf100, C19orf44, C1QTNF6, C1orf50, C2CD3, C4orf46, C6orf120, C8orf44-SGK3, C9orf43, C9orf85, CAB39L, CACUL1, CACYBP, CALM2, CALR3, CAMTA1, CAND1, CAP1, CAPS2, CAPZA1, CASP9, CATSPERG, CBLB, CBLL1, CBX3, CBX5, CCDC107, CCDC174, CCDC18, CCDC186, CCDC32, CCDC59, CCDC61, CCDC71L, CCDC90B, CCNA2, CCNG1, CCNG2, CCNH, CCNK, CCNT1, CCNT2, CCNYL1, CCPG1, CCT5, CCT7, CD164, CD55, CD82, CDADC1, CDC25C, CDC27, CDC50A, CDC7, CDC73, CDCA2, CDCA3, CDCA8, CDK11A, CDK13, CDK16, CDK5, CDK8, CDNF, CDS2, CDV3, CENPL, CENPU, CENPX, CEP120, CEP126, CEP290, CEP350, CEP57, CEP57L1, CEP68, CEP85, CEP97, CERT1, CFAP206, CFAP210, CFAP54, CHAF1A, CHCHD2, CHCHD3, CHCT1, CHD1, CHD8, CHEK2, CHMP4B, CHRAC1, CHTOP, CIAO1, CIART, CIC, CIPC, CKS1B, CKS2, CLCN6, CLDND2, CLIC4, CMC1, CNDP2, CNGA4, CNNM2, CNOT1, CNOT8, CNPY2, CNST, COA6, COPB2, COPE, COPS2, COPS4, COPS7B, COQ10B, COQ4, CORO1C, COX14, COX6A1, COX8A, CPEB3, CRAMP1, CREB3, CREM, CRKL, CRLS1, CTDSPL2, CTH, CTNNBL1, CTNS, CTR9, CTTNBP2NL, CTU1, CUL3, CXXC1, CXorf58, CYB561A3, CYB5A, CYB5D1, CYB5D2, CYLD, CYP20A1, CYTH2, DAAM1, DAB1, DACT3, DAD1, DARS2, DAZAP2, DBP, DCAF1, DCAF16, DCAF6, DCAF7, DCAKD, DCBLD2, DCLRE1B, DCPH1, DCTN4, DCUN1D3, DCUN1D4, DDIT4, DDOST, DDX17, DDX18, DDX23, DDX41, DDX42, DDX49, DDX50, DDX59, DEDD, DENND4A, DENR, DEPDC4, DERL1, DERL2, DGLUCY, DHDDS, DHODH, DHPS, DHX29, DHX35, DHX38, DHX8, DMRT2, DMTF1, DNAI4, DNAJB9, DNAJC13, DNAJC16, DNAJC21, DNAJC27, DNAJC3, DNM2, DOCK4, DOP1B, DORIP1, DPH3, DRC10, DRC3, DTL, DTWD1, DUSP10, DYNLT4, DYRK3, DZANK1, E2F3, EAF2, ECT2, EDEM3, EEF1G, EEF2KMT, EEPD1, EFNB1, EGLN2, EGR1, EIF1, EIF1AX, EIF1B, EIF2A, EIF2B4, EIF2S1, EIF2S2, EIF2S3, EIF3E, EIF4A1, EIF4A3, EIF4B, EIF4E, EIF4EBP3, EIF4G2, EIF5, EIF5B, ELAC2, ELK1, ELL, ELL2, ELMOD2, ELOF1, ELOVL3, ELP2, ELP6, EMC2, EMC6, EMD, EML6, EMSY, EN1, ENOPH1, ENSA, ENY2, EP300, EPC2, EPHA4, EPHB1, EPHB3, EPM2AIP1, EPRS1, EPS8, EPS8L2, ERG28, ERGIC2, ERI2, ERLEC1, ERLIN2, ERP44, ESD, ESRP2, ETF1, ETFDH, ETV1, ETV5, EVI5L, EXOSC5, FAABTP, FAF2, FAM117A, FAM156A, FAM185A, FAM219A, FAM227B, FAM228B, FAM234A, FAM76A, FAM76B, FANCB, FANCF, FANCG, FAR1, FAXDC2, FBH1, FBRS, FBXL19, FBXL5, FBXO15, FBXO48, FEM1A, FEM1B, FER, FERRY3, FEZ1, FGD6, FGFR1OP2, FHIP1B, FIG4, FKBP15, FKBP2, FKBP3, FLAD1, FLYWCH2, FMC1, FMC1-LUC7L2, FNDC3A, FOXP3, FOXRED1, FPGT, FPGT-TNNI3K, FRYL, FXR2, FZD1, G3BP1, G6PC3, GABARAPL1, GABPA, GADD45A, GALK2, GANC, GAS2, GATAD2A, GBF1, GCDH, GDAP2, GET1-SH3BGR, GGCT, GGPS1, GHITM, GIN1, GLA, GLIPR1L2, GLO1, GLS, GMPPA, GOLGA7, GOLIM4, GOLT1B, GOT1, GPBP1, GPBP1L1, GPHN, GPR108, GPR137, GPR137C, GPRC5A, GPT2, GRPEL1, GRPEL2, GRSF1, GSK3A, GSK3B, GSTA4, GTF2A1, GTF3C5, GTPBP1, GUCD1, H2AC11, H2AC6, H2AX, H2AZ2, H2BC11, H2BC4, H3-3A, H4C3, HACD2, HACL1, HAT1, HDAC4, HDAC6, HDGF, HDGFL2, HELQ, HEMK2, HEXIM1, HEXIM2, HHEX, HIGD1A, HIGD2A, HINFP, HINT2, HJURP, HMBOX1, HMG20B, HMGB1, HMGB2, HMGCR, HMGCS1, HMMR, HNRNPA1, HNRNPA2B1, HNRNPC, HNRNPDL, HNRNPH2, HNRNPUL1, HNRNPUL2, HS3ST1, HS3ST3B1, HSCB, HSD11B1L, HSD17B12, HSP90B1, HSPA13, HSPA14, HSPA5, HSPA8, HSPA9, HSPB2, HSPB6, HSPE1, HSPE1-MOB4, HSPH1, HYAL3, HYCC1, HYKK, IARS1, ID4, IDH3B, IDI1, IFT122, IFT140, IFT27, IFT57, IL23A, ILF3, IMP4, INAFM1, ING3, INIP, INTS10, INTS13, INTS4, INTS7, INTS9, INVS, IQCB1, IQCH, IQUB, IREB2, IRF2, IRGQ, ISCA2, ISOC2, ITCH, ITGA1, ITPR1, ITSN1, IVD, JARID2, JKAMP, JPH2, JUN, JUP, KANSL2, KARS1, KAT7, KATNB1, KBTBD6, KBTBD8, KCTD9, KDM3A, KDM4A, KHDC4, KHSRP, KIAA0408, KIAA1586, KIF20A, KIF24, KIFBP, KLHDC10, KLHDC3, KLHL23, KLRG1, KMT2B, KMT5A, KMT5C, KNTC1, KPNA4, KPNB1, KYAT3, L3HYPDH, LAMC1, LAPTM4A, LARS1, LASP1, LCA5, LCE3A, LCORL, LETMD1, LIN52, LIN54, LINS1, LIX1L, LMCD1, LMO4, LPXN, LRCH4, LRIF1, LRIG2, LRP3, LRPPRC, LRRC41, LRRC45, LRRCC1, LRRIQ3, LRTOMT, LSM3, LTAP1, LUC7L2, LYRM1, LYRM7, LYSMD3, M6PR, MACO1, MAGI3, MAN2C1, MAP2K1, MAP3K11, MAP3K12, MAP3K3, MAP3K8, MAPK10, MAPK14, MAPK7, MAPKBP1, MARCHF5, MARK1, MARK2, MBD3L1, MBD4, MBOAT1, MCEE, MCM3, MCM5, MDH1, MED19, MED31, MEPCE, METTL13, METTL25, METTL3, MGAT2, MGME1, MGRN1, MICOS10-NBL1, MICOS13, MIER1, MIS12, MKKS, MLEC, MLH1, MMS19, MNT, MOSPD2, MOSPD3, MPC2, MPHOSPH10, MPND, MPV17L2, MROH8, MRPL18, MRPL24, MRPL4, MRPL50, MRPL54, MRPS18C, MRPS28, MRTFA, MSANTD4, MSL2, MSMO1, MT-ATP6, MT-CO1, MT-CO2, MT-CO3, MT-CYB, MT-ND1, MT-ND2, MT-ND3, MT-ND4, MT-ND4L, MT-ND5, MT-ND6, MTA2, MTF1, MTHFD1, MTHFR, MTMR12, MTMR4, MTOR, MTREX, MTRFR, MYCBP, MYCBP2, MYD88, MYH9, MYL11, MZF1, MZT1, NAA35, NAA80, NABP1, NADK2, NAIF1, NAMPT, NAP1L1, NAPA, NASP, NAXD, NBEAL1, NBL1, NBR1, NCAPG, NCBP1, NCEH1, NCK1, NDUFA11, NECTIN2, NEMF, NF2, NFATC2IP, NFE2L1, NFU1, NFX1, NFYA, NFYC, NGDN, NHP2, NLK, NME1, NME1-NME2, NME7, NOL7, NOLC1, NOP16, NPAT, NPC2, NPHP4, NQO2, NR1D1, NR4A3, NTAQ1, NUBP1, NUBP2, NUDCD1, NUDCD2, NUDT15, NUDT16, NUDT2, NUDT21, NUFIP2, NUMA1, NUMB, NUP155, NUP98, NXT1, OAT, OCEL1, ODAD3, ODR4, OFD1, OGA, OGFOD1, OGFOD2, OGG1, OMA1, ORMDL1, ORMDL2, OS9, OSBP, OSMR, OTUD5, OTUD6B, OXNAD1, OXSR1, P3H1, P4HA1, P4HB, P4HTM, PA2G4, PABPN1, PAFAH2, PAGR1, PAIP2B, PAN2, PAPOLA, PARP2, PARP3, PARS2, PBX3, PC, PCF11, PCM1, PCNA, PCNX3, PCSK4, PDCL3, PDE3A, PDE7A, PDIA4, PDK1, PDK4, PDLIM7, PDXP, PEG3, PELO, PEMT, PER1, PEX1, PEX2, PEX3, PGAP2, PGAP4, PGD, PGRMC2, PHB1, PHF12, PHF23, PHF6, PHLDA1, PHLPP1, PHOSPHO2, PHPT1, PHTF2, PI4K2A, PIAS3, PIERCE2, PIGA, PIK3R3, PIM1, PIP4P1, PITPNB, PITPNM1, PJA2, PJVK, PKN2, PLEKHG2, PLK3, PLPBP, PMEL, PMM1, PMS1, PNKD, PNKP, PNN, PNPLA8, POC1A, POLDIP3, POLE3, POLG, POLK, POLM, POLR2I, POLR3F, POT1, PPA2, PPFIBP1, PPIB, PPIP5K2, PPM1B, PPM1K, PPM1L, PPME1, PPOX, PPP1R12A, PPP1R12B, PPP1R3F, PPP2R1A, PPP2R3C, PPP2R5A, PPP2R5B, PPP2R5D, PPP2R5E, PPP3CA, PPP4R3A, PPP4R3B, PPP6R1, PRADC1, PRDM10, PRDX3, PRKCSH, PRKRA, PRKRIP1, PRMT1, PRMT5, PRORP, PROS1, PROSER3, PRPF19, PRPF40A, PRR11, PRR13, PRRC2B, PSENEN, PSMA5, PSMB6, PSMC3, PSMD14, PSMD3, PSMD4, PSME3IP1, PSRC1, PSTK, PTBP1, PTGES3, PTK2B, PTMA, PTPN13, PTPN4, PTRH2, PUM3, PWWP2A, PYGO1, QPCTL, QRICH1, R3HDM1, RAB11B, RAB18, RAB1A, RAB1B, RAB2B, RAB30, RAB3A, RAB3D, RAB40C, RAB4B, RAB5B, RABGGTB, RAD51AP1, RAD54B, RALA, RALBP1, RALGAPA2, RALY, RANBP10, RANGAP1, RANGRF, RAP2A, RAP2B, RAPGEF6, RBFOX2, RBM15, RBM23, RBM25, RBM39, RBM4, RBM45, RBM48, RBM4B, RBM7, RBMXL1, RBP1, RBX1, RDH10, RECQL, REEP6, RELA, RELL1, RETREG3, RFX5, RGL1, RHCE, RHEB, RHOA, RHOJ, RIBC1, RIC8B, RIGI, RIMOC1, RIOK3, RMND1, RNASEH1, RNF13, RNF139, RNF169, RNF181, RNF20, RNF34, RNF44, RNGTT, RO60, RPA2, RPGRIP1L, RPL18, RPL18A, RPL23A, RPL28, RPL3, RPL36AL, RPLP0, RPN1, RPN2, RPP30, RPP40, RPS11, RPS12, RPS19, RPS2, RPS6KA5, RPS6KB1, RPSA, RRAGA, RRAS, RRM2, RRM2B, RRP15, RRP9, RRS1, RSBN1, RSF1, RSPH4A, RSPRY1, RSRC2, RSU1, RUMY2, RWDD1, S1PR1, SACM1L, SAE1, SAFB, SAFB2, SAMTOR, SAP30L, SARAF, SARNP, SASS6, SAXO1, SAXO6, SBDS, SCAF1, SCAMP1, SCAPER, SCYL2, SCYL3, SDHB, SDR39U1, SEC23B, SEC31A, SEC61B, SECISBP2, SECISBP2L, SEL1L, SELENOK, SEMA6A, SEPTIN2, SEPTIN7, SERBP1, SERTAD2, SERTAD3, SESN1, SESN3, SETD3, SETD5, SETD9, SETDB2, SF1, SF3B6, SFR1, SFT2D1, SH2B1, SHBG, SHC1, SHOC2, SHPK, SIAH2, SIVA1, SIX2, SKA2, SLC18B1, SLC19A2, SLC22A4, SLC25A19, SLC25A25, SLC25A28, SLC25A42, SLC25A44, SLC25A45, SLC25A51, SLC26A2, SLC27A1, SLC2A8, SLC30A5, SLC31A1, SLC33A1, SLC35A4, SLC35A5, SLC35B4, SLC39A6, SLC4A2, SLC50A1, SLC60A2, SLC9B1, SLF2, SLMAP, SLX4IP, SMARCA5, SMARCD2, SMC1A, SMG7, SMIM13, SMIM7, SNAPC1, SNAPC3, SND1, SNRNP40, SNRPA, SNRPD2, SNRPD3, SNRPG, SNX17, SNX3, SNX5, SOAT1, SOCS5, SOX6, SP1, SP2, SP3, SP4, SPAG7, SPATA24, SPEN, SPG7, SPHK2, SPOP, SPRYD3, SPTBN4, SPTLC2, SRCAP, SRF, SRGAP2, SRGAP2C, SRP54, SRP9, SRPRA, SRRM5, SRRT, SRSF2, SRSF3, SS18, SSBP2, STAG1, STAM2, STAP2, STARD10, STARD4, STARD9, STAT2, STAT3, STBD1, STIL, STIP1, STK11IP, STK40, STRAP, STT3A, STT3B, STX12, STX5, SUCLA2, SUCO, SUGT1, SUPT16H, SWT1, SYNCRIP, TAOK3, TARBP2, TARS1, TASP1, TAX1BP3, TBC1D10B, TBC1D15, TBC1D17, TBC1D23, TBC1D31, TBCB, TBCCD1, TBCE, TBCK, TBX3, TCEA1, TCEANC, TCEANC2, TCERG1, TCIM, TCP1, TCP11L1, TCTA, TCTN3, TDP2, TDRD3, TDRKH, TENT5A, TERF2IP, TEX54, TFAM, TFB1M, TFB2M, TFE3, TGS1, THAP1, THAP2, THAP5, THAP7, THAP8, THAP9, THG1L, THNSL1, THRAP3, TIAL1, TIGD4, TIMELESS, TIMM21, TIMM44, TIPARP, TIPIN, TIPRL, TK1, TLE4, TLN1, TM2D2, TMED5, TMED7-TICAM2, TMEFF2, TMEM106B, TMEM127, TMEM138, TMEM141, TMEM167A, TMEM205, TMEM218, TMEM230, TMEM267, TMEM38A, TMEM53, TMEM59, TMEM60, TMEM68, TMEM69, TMEM80, TMEM87A, TMEM87B, TMEM8B, TMEM9, TMEM9B, TMTC3, TMX2, TNRC6B, TOGARAM1, TOM1L2, TOMM40, TOMM40L, TOP2A, TOR1AIP1, TOX4, TP53RK, TP53TG5, TPCN1, TPGS1, TPR, TRAF7, TRAFD1, TRAK2, TRAPPC2, TRAPPC6A, TRERF1, TREX1, TRIM24, TRIM35, TRIM4, TRIM41, TRIM45, TRIP10, TRMT13, TRMT1L, TRMT61B, TROAP, TRUB2, TSACC, TSHR, TSLIG3A, TSNAXIP1, TSSC4, TSTD2, TTC21B, TTC9C, TUBA1B, TUBD1, TUBG1, TUFM, TUT1, TXLNG, TXNDC11, TXNDC16, TXNL4B, TYK2, TYW1B, U2AF1L4, U2AF2, UAP1, UBA6, UBALD1, UBALD2, UBAP1, UBAP2L, UBE2C, UBE2S, UBE2W, UBL3, UBLCP1, UBP1, UBR5, UBTD1, UBXN4, UBXN6, UCHL5, UCKL1, ULK4, UMAD1, UNC13B, UPF2, UPF3B, UQCRH, USF3, USP1, USP15, USP2, USP22, USP3, USP5, USP8, USPL1, UTP3, UVRAG, UXT, VAMP1, VCP, VCPIP1, VEZT, VIPAS39, VMA22, VMAC, VMP1, VPS26A, VPS26B, VPS26C, VPS35L, VPS4B, VRK3, WARS2, WBP11, WBP1L, WDFY2, WDR12, WDR19, WDR27, WDR3, WDR37, WDR44, WDR55, WDR62, WDR77, WDR89, WNK1, WRNIP1, WWOX, XPC, XPO1, XRCC4, YBX1, YEATS4, YJU2, YPEL5, YTHDF2, YWHAQ, ZAR1L, ZBED11, ZBED5, ZBTB11, ZBTB20, ZBTB3, ZBTB41, ZBTB5, ZC3H15, ZC3H4, ZC3H6, ZC3H7A, ZCCHC17, ZCCHC4, ZCCHC8, ZCWPW1, ZCWPW2, ZDHHC5, ZFAND5, ZFP37, ZFP91, ZFYVE16, ZHX1, ZHX1-C8orf76, ZIM2, ZMYM5, ZNF132, ZNF140, ZNF143, ZNF146, ZNF181, ZNF184, ZNF189, ZNF219, ZNF226, ZNF248, ZNF250, ZNF260, ZNF277, ZNF33A, ZNF384, ZNF442, ZNF473, ZNF497, ZNF503, ZNF512, ZNF524, ZNF543, ZNF548, ZNF555, ZNF558, ZNF564, ZNF57, ZNF576, ZNF624, ZNF627, ZNF654, ZNF672, ZNF687, ZNF688, ZNF764, ZNF821, ZNF845, ZNF846, ZNRD2, ZRANB3, ZSWIM6, ZW10, ZZEF1

Column: 13059_2025_3753_MOESM3_ESM.xlsx-Shared_promoters-Table_S2_G4-containing_promoters_in_MuSCs
Genes (1130): AAGAB, AAMDC, AAMP, ABCB8, ABCF3, ABHD17B, ABHD2, ACBD5, ACER2, ACIN1, ACO2, ACOT13, ACTL6A, ACTR1A, ACTR3, ADAM9, ADAT2, ADK, AFF4, AFG3L2, AFTPH, AGFG2, AHCTF1, AHSA1, AIDA, AIFM1, AIMP1, AK9, AKAP11, AKIRIN2, AKT1S1, ALAD, ALDH3A2, ALDH6A1, ALG11, ALG2, ALKBH6, ALKBH7, ALS2, AMD1, AMN1, ANAPC5, ANKHD1, ANKRD11, ANKRD16, ANKRD39, AP2A1, AP3M1, AP3M2, APBB3, APLF, APOO, ARFIP1, ARGLU1, ARHGAP19, ARHGAP5, ARID4A, ARID4B, ARIH1, ARL13B, ARL15, ARL6IP1, ARL6IP6, ARMH1, ARNT, ARPC5, ARRB2, ARRDC4, ASAH1, ASB7, ATF2, ATF7, ATG3, ATM, ATOX1, ATP5PB, ATP6V1D, ATP7B, ATR, AZI2, B9D1, B9D2, BARD1, BAZ1B, BBIP1, BCAS3, BCKDHA, BCL10, BCLAF1, BET1, BLM, BLOC1S3, BLVRB, BLZF1, BMAL1, BNIP2, BORA, BORCS6, BPGM, BRCA1, BRD8, BROX, BRPF1, BTD, BTG1, BTRC, BUB3, BZW1, C1QTNF6, C2CD3, CAB39L, CACUL1, CACYBP, CALM2, CAMTA1, CAND1, CAP1, CAPZA1, CBLB, CBLL1, CBX3, CBX5, CCDC107, CCDC174, CCDC18, CCDC186, CCDC32, CCDC59, CCDC61, CCDC71L, CCDC90B, CCNA2, CCNG1, CCNG2, CCNH, CCNK, CCNT2, CCNYL1, CCPG1, CCT7, CD164, CD55, CD82, CDADC1, CDC25C, CDC27, CDC50A, CDC7, CDC73, CDCA2, CDCA3, CDK13, CDK16, CDK5, CDK8, CDNF, CDS2, CDV3, CENPL, CENPU, CENPX, CEP120, CEP126, CEP290, CEP350, CEP57, CEP57L1, CEP68, CEP85, CEP97, CFAP210, CHCHD2, CHCHD3, CHD1, CHD8, CHEK2, CHRAC1, CHTOP, CIAO1, CIART, CIC, CIPC, CKS1B, CKS2, CLCN6, CLIC4, CNDP2, CNNM2, CNOT1, CNOT8, CNST, COA6, COPB2, COPS2, COPS4, COPS7B, COQ10B, CORO1C, COX14, COX6A1, COX8A, CREB3, CREM, CRKL, CRLS1, CTDSPL2, CTNNBL1, CTNS, CTR9, CTTNBP2NL, CTU1, CUL3, CXXC1, CYB5D1, CYB5D2, CYLD, CYP20A1, CYTH2, DAAM1, DACT3, DAD1, DARS2, DAZAP2, DBP, DCAF1, DCAF6, DCAF7, DCAKD, DCBLD2, DCTN4, DCUN1D3, DDIT4, DDOST, DDX17, DDX18, DDX23, DDX41, DDX42, DDX50, DDX59, DEDD, DENND4A, DENR, DERL1, DERL2, DHDDS, DHODH, DHPS, DHX29, DHX38, DHX8, DMRT2, DMTF1, DNAJB9, DNAJC13, DNAJC16, DNAJC27, DNAJC3, DNM2, DOCK4, DOP1B, DPH3, DRC10, DRC3, DTL, DTWD1, DYRK3, DZANK1, E2F3, EAF2, ECT2, EDEM3, EEF1G, EEF2KMT, EEPD1, EGLN2, EGR1, EIF1, EIF2A, EIF2B4, EIF2S1, EIF2S2, EIF3E, EIF4A1, EIF4A3, EIF4B, EIF4E, EIF4G2, EIF5, EIF5B, ELAC2, ELL, ELL2, ELMOD2, ELP2, ELP6, EMC2, EMC6, EMD, EML6, EMSY, ENOPH1, ENSA, ENY2, EP300, EPC2, EPHB1, EPHB3, EPM2AIP1, ERG28, ERGIC2, ERI2, ERP44, ESD, ETF1, ETFDH, ETV1, ETV5, EVI5L, EXOSC5, FAABTP, FAF2, FAM117A, FAM185A, FAM219A, FAM227B, FAM228B, FAM234A, FAM76A, FAM76B, FANCB, FANCF, FAR1, FBH1, FBRS, FBXL19, FBXO48, FEM1A, FEM1B, FER, FGD6, FGFR1OP2, FHIP1B, FIG4, FKBP15, FKBP2, FKBP3, FMC1, FNDC3A, FOXP3, FOXRED1, FRYL, FXR2, FZD1, G3BP1, GABPA, GADD45A, GALK2, GANC, GAS2, GATAD2A, GBF1, GCDH, GDAP2, GGCT, GGPS1, GHITM, GIN1, GLA, GLS, GOLGA7, GOLIM4, GOLT1B, GOT1, GPBP1, GPBP1L1, GPHN, GPR108, GPR137, GPR137C, GPT2, GRPEL1, GRPEL2, GSK3A, GSK3B, GTF2A1, GTPBP1, GUCD1, H2AC6, H2AX, H2AZ2, H2BC4, H4C3, HACD2, HACL1, HAT1, HDAC6, HDGF, HDGFL2, HEMK2, HEXIM1, HEXIM2, HIGD1A, HIGD2A, HINFP, HINT2, HJURP, HMBOX1, HMG20B, HMGB1, HMGB2, HMGCR, HMGCS1, HMMR, HNRNPA1, HNRNPA2B1, HNRNPC, HNRNPDL, HNRNPH2, HNRNPUL1, HNRNPUL2, HS3ST3B1, HSCB, HSD17B12, HSP90B1, HSPA13, HSPA14, HSPA5, HSPA8, HSPA9, HSPB6, HSPH1, HYCC1, HYKK, ID4, IDI1, IFT122, IFT140, IFT27, IFT57, ILF3, IMP4, INAFM1, ING3, INTS10, INTS13, INTS4, INTS7, INTS9, INVS, IQCH, IREB2, IRF2, IRGQ, ISCA2, ITGA1, ITPR1, ITSN1, JKAMP, JUN, JUP, KANSL2, KAT7, KATNB1, KBTBD6, KBTBD8, KCTD9, KDM3A, KDM4A, KHDC4, KHSRP, KIF20A, KIF24, KIFBP, KLHDC10, KLHDC3, KLHL23, KMT2B, KMT5A, KMT5C, KNTC1, KPNA4, KPNB1, KYAT3, L3HYPDH, LAMC1, LAPTM4A, LASP1, LCORL, LETMD1, LIN52, LIN54, LINS1, LIX1L, LMCD1, LMO4, LPXN, LRCH4, LRIG2, LRPPRC, LRRC41, LRRC45, LRRCC1, LSM3, LUC7L2, LYRM1, LYRM7, LYSMD3, M6PR, MACO1, MAGI3, MAN2C1, MAP2K1, MAP3K11, MAP3K12, MAP3K3, MAP3K8, MAPK14, MAPK7, MARK2, MBD4, MCEE, MCM3, MCM5, MDH1, MED19, MED31, MEPCE, METTL25, MGAT2, MGME1, MIER1, MIS12, MKKS, MLEC, MLH1, MMS19, MNT, MOSPD2, MOSPD3, MPC2, MPHOSPH10, MROH8, MRPL18, MRPL4, MRPS28, MRTFA, MSANTD4, MSMO1, MT-ATP6, MT-CO1, MT-CO2, MT-ND1, MT-ND2, MT-ND3, MT-ND4, MT-ND4L, MT-ND5, MT-ND6, MTA2, MTF1, MTHFD1, MTHFR, MTMR12, MTMR4, MTOR, MTREX, MYCBP, MYCBP2, MYD88, MYH9, MYL11, MZT1, NAA35, NABP1, NAIF1, NAMPT, NAP1L1, NAPA, NASP, NAXD, NBEAL1, NBL1, NBR1, NCAPG, NCBP1, NCK1, NDUFA11, NECTIN2, NF2, NFATC2IP, NFE2L1, NFX1, NGDN, NHP2, NLK, NME1, NOL7, NOLC1, NOP16, NPAT, NPC2, NPHP4, NR1D1, NR4A3, NUBP1, NUBP2, NUDCD1, NUDCD2, NUDT16, NUDT2, NUDT21, NUFIP2, NUMA1, NUMB, NUP155, NUP98, NXT1, OAT, OCEL1, ODR4, OFD1, OGA, OGFOD1, OGFOD2, OGG1, OMA1, ORMDL1, ORMDL2, OSBP, OSMR, OTUD5, OTUD6B, OXNAD1, OXSR1, P3H1, P4HA1, P4HB, PA2G4, PABPN1, PAFAH2, PAIP2B, PAN2, PAPOLA, PARP2, PARP3, PBX3, PCF11, PCM1, PCNA, PCNX3, PCSK4, PDE3A, PDE7A, PDIA4, PDK1, PDK4, PDLIM7, PDXP, PELO, PEMT, PER1, PEX1, PEX2, PEX3, PGAP2, PGD, PGRMC2, PHB1, PHF12, PHLDA1, PHLPP1, PHOSPHO2, PHPT1, PHTF2, PI4K2A, PIAS3, PIGA, PIK3R3, PIM1, PIP4P1, PITPNB, PJA2, PJVK, PKN2, PLEKHG2, PLK3, PLPBP, PMEL, PMM1, PMS1, PNKD, PNN, POC1A, POLDIP3, POLE3, POLG, POLK, POLR2I, POLR3F, PPA2, PPFIBP1, PPIB, PPIP5K2, PPM1B, PPM1K, PPM1L, PPME1, PPOX, PPP1R12A, PPP1R12B, PPP1R3F, PPP2R1A, PPP2R3C, PPP2R5D, PPP2R5E, PPP3CA, PPP4R3A, PPP4R3B, PPP6R1, PRADC1, PRDM10, PRDX3, PRKCSH, PRKRA, PRMT1, PRMT5, PROSER3, PRPF19, PRPF40A, PRR11, PRRC2B, PSMA5, PSMC3, PSMD3, PSMD4, PSTK, PTBP1, PTGES3, PTMA, PTPN13, PTPN4, PTRH2, PUM3, PWWP2A, QPCTL, QRICH1, R3HDM1, RAB11B, RAB1A, RAB1B, RAB2B, RAB30, RAB3D, RAB40C, RAB4B, RAB5B, RABGGTB, RAD51AP1, RALA, RALBP1, RALGAPA2, RALY, RANBP10, RAP2A, RAPGEF6, RBFOX2, RBM15, RBM25, RBM39, RBM4, RBM45, RBM48, RBM4B, RBM7, RBMXL1, RBX1, RDH10, RECQL, REEP6, RELA, RELL1, RETREG3, RFX5, RGL1, RHEB, RHOA, RHOJ, RIBC1, RIC8B, RIOK3, RNASEH1, RNF13, RNF139, RNF169, RNF20, RNF34, RNF44, RNGTT, RO60, RPA2, RPGRIP1L, RPL18A, RPL28, RPL36AL, RPLP0, RPN1, RPN2, RPP40, RPS12, RPS19, RPS2, RPS6KA5, RPS6KB1, RPSA, RRAGA, RRAS, RRM2, RRM2B, RRP15, RRP9, RRS1, RSBN1, RSF1, RSPRY1, RSRC2, RSU1, RWDD1, SACM1L, SAE1, SAFB, SAFB2, SAMTOR, SAP30L, SARAF, SASS6, SAXO6, SBDS, SCAF1, SCYL3, SEC23B, SEC31A, SEC61B, SECISBP2, SEL1L, SEMA6A, SEPTIN2, SEPTIN7, SERTAD2, SERTAD3, SESN1, SESN3, SETD3, SETD5, SETDB2, SFR1, SH2B1, SHC1, SHOC2, SHPK, SIAH2, SIVA1, SKA2, SLC19A2, SLC22A4, SLC25A25, SLC25A28, SLC25A42, SLC26A2, SLC27A1, SLC2A8, SLC30A5, SLC31A1, SLC33A1, SLC35A4, SLC35A5, SLC35B4, SLC39A6, SLC4A2, SLF2, SLMAP, SLX4IP, SMARCA5, SMARCD2, SMC1A, SMG7, SMIM13, SMIM7, SNAPC3, SNRPA, SNRPD2, SNRPD3, SNRPG, SNX17, SNX3, SNX5, SOCS5, SOX6, SP1, SP3, SP4, SPAG7, SPEN, SPHK2, SPOP, SPRYD3, SPTBN4, SPTLC2, SRCAP, SRF, SRGAP2, SRP9, SRSF2, SRSF3, SS18, SSBP2, STAM2, STARD4, STARD9, STAT2, STAT3, STIL, STIP1, STK11IP, STK40, STRAP, STT3A, STT3B, STX12, SUCLA2, SUCO, SUGT1, SWT1, SYNCRIP, TAOK3, TARBP2, TASP1, TAX1BP3, TBC1D10B, TBC1D15, TBC1D17, TBC1D23, TBC1D31, TBCB, TBCCD1, TBCK, TBX3, TCEA1, TCEANC2, TCERG1, TCP1, TCP11L1, TCTA, TCTN3, TDP2, TDRD3, TDRKH, TERF2IP, TFAM, TFB1M, TFB2M, TFE3, TGS1, THAP1, THAP2, THAP7, THAP8, THNSL1, THRAP3, TIAL1, TIMM21, TIPARP, TIPIN, TIPRL, TLE4, TLN1, TM2D2, TMED5, TMEM127, TMEM205, TMEM218, TMEM230, TMEM267, TMEM38A, TMEM53, TMEM59, TMEM60, TMEM68, TMEM69, TMEM80, TMEM87A, TMEM87B, TMEM9B, TMTC3, TMX2, TNRC6B, TOGARAM1, TOM1L2, TOMM40, TOMM40L, TOP2A, TOR1AIP1, TOX4, TPCN1, TPGS1, TPR, TRAF7, TRAK2, TRAPPC2, TRAPPC6A, TREX1, TRIM24, TRIM35, TRIM41, TRIM45, TRIP10, TRMT1L, TRMT61B, TROAP, TSACC, TSLIG3A, TSNAXIP1, TSSC4, TSTD2, TTC21B, TTC9C, TUBA1B, TUBD1, TUBG1, TUT1, TXLNG, TXNDC11, TXNDC16, TXNL4B, U2AF2, UAP1, UBA6, UBALD1, UBALD2, UBAP1, UBAP2L, UBE2C, UBE2S, UBE2W, UBL3, UBLCP1, UBP1, UBTD1, UBXN4, UCHL5, ULK4, UMAD1, UNC13B, UPF2, UPF3B, UQCRH, USF3, USP1, USP15, USP2, USP22, USP3, USP5, USP8, USPL1, UTP3, UVRAG, UXT, VAMP1, VCP, VCPIP1, VEZT, VIPAS39, VMA22, VMAC, VMP1, VPS26A, VPS26B, VPS26C, VPS35L, VPS4B, VRK3, WARS2, WBP11, WBP1L, WDFY2, WDR12, WDR19, WDR27, WDR3, WDR37, WDR44, WDR55, WDR62, WDR77, WDR89, WNK1, WRNIP1, WWOX, XPC, XPO1, XRCC4, YBX1, YEATS4, YJU2, YPEL5, YTHDF2, YWHAQ, ZBED5, ZBTB11, ZBTB20, ZBTB3, ZBTB41, ZBTB5, ZC3H15, ZC3H4, ZC3H6, ZC3H7A, ZCCHC8, ZCWPW1, ZCWPW2, ZDHHC5, ZFAND5, ZFP91, ZFYVE16, ZMYM5, ZRANB3, ZSWIM6, ZW10, ZZEF1

Column: 13059_2025_3753_MOESM8_ESM.xlsx-Basic_statistics-Unnamed_2
Genes (7): CEBPB, CTCF, FOSL1, MAX, MYOD1, USF1, YY1
